Gene lists read by software from the paper's tables and supplementary files (Rummagene). Names were converted to human gene symbols, whatever the organism studied; row order is not kept.

Genes (5): ZEB1, AKAP1, CHML, AGR2, MAP3K11
Column: ijms-23-08518.nxml--Target
Caption: potential strategies for cancer management. The results of the above study are shown in **Table 1**  miR-199a regulates cell functions and tumor angiogenesis in lung cancerMAP3K11HIF-1αAKAP1ZEB1CHMLAGR2Rheb

Paper: PMC9369015
